Paper: PMC9250134
Source: Rummagene, which extracts columns of genes from supplementary tables. Genes are given as human symbols even where the study used another organism, and not in the table's order.

Column: FNR-66-7680-s001.docx-0-Gene
Caption: Dietary adenosine 5’-monophosphate supplementation increases food intake and remodels energy expenditure in mice  Click here for additional data file
Genes (13): SREBF1, TFAM, NRF1, P2RX6, PNPLA2, P2RX1, P2RX5, UCP1, P2RX4, PRDM16, FABP4, SIRT1, LPL
